Paper: PMC10100161
Gene lists read by software from the paper's tables and supplementary files (Rummagene). Names were converted to human gene symbols, whatever the organism studied; row order is not kept.

Column: PATH-259-21-s001.docx-1-Markers
Caption: in this retrospective study (clinical characteristics of patients are presented in supplementary material, Table **S1**)  Supplementary materials and methods Figure S1. IHC staining for CD123 and XCR1 in LUSC Figure S2. Standardized image analysis and automatic cell counting Figure S3. Prognostic KM analysis for OS of 12 myeloid features in training cohort. Cut‐offs were determined using X‐tile program Figure S4. Distribution of CD163T, CD163S, and S100A12T cell densities in each cohort Figure S5. ROC analysis of prognostic performance of MSS in LUSC cohorts stratified by clinicopathological risk factors Figure S6. Nomogram for predicting survival in LUSC Table S1. Clinicopathological characteristics of patients in each cohort Table S2. Myeloid markers Table S3. Correlation between clinicopathological characteristics and MSS subgroups in training and test cohorts Table S4. Correlation between clinicopathological characteristics and MSS subgroups in internal and external validation cohorts Table S5. Hazard ratios of clinical characteristics Table S6. Antibody sources and staining conditions for immunohistochemical and immunofluorescence assays  Click here for additional data file
Genes (7): CD74 CD68 S100A12 CD14 XCR1 CD163 IL3RA

Column: PATH-259-21-s001.docx-5-Marker
Genes (11): CD68 STAT1 STING1 CD163 CD74 CD14 CD8A GSTM3 S100A12 IL3RA FOXP3
